Paper: PMC2263055
Gene lists read by software from the paper's tables and supplementary files (Rummagene). Names were converted to human gene symbols, whatever the organism studied; row order is not kept.

Column: 1471-213X-7-137-S2.xls-upregulated-Unnamed_1
Caption: Additional File 2Supplementary Table 2: Upregulated genes  Click here for file
Genes (165): RBBP4, IPO5, TRAK1, PLK4, PRH1, TRPV2, CC2D1A, CACNA1A, PA2G4, NSD2, EPB41L2, MPP1, EFNB2, CCKBR, ENO1, NUP210, DBNDD2, ABCB6, SCD, VDAC1, NOP56, RPL27A, BIN1, SOX15, BIRC7, DNAH9, HNRNPA2B1, DDX11, TUT1, GLRX3, ROR1, HAMP, YWHAQ, ZFHX3, RAB40B, DDX21, ORC6, CNTNAP2, SPAG8, PDPK1, H2AZ1, BICD2, SRSF2, RBMY1A1, SMARCE1, RFC3, TEAD1, HAND1, SRSF7, EIF4B, FTL, TAF15, SMC4, SLC12A4, NONO, RPS10, NQO1, PTPRO, PDLIM4, DHFR, KIF20B, VEGFA, ZDHHC11, OSGEP, EPB41L1, CHPT1, CPM, ID2, ABO, SRSF10, UBL4A, TFDP1, RECK, KIF22, POLQ, SRRT, PCDH9, NAP1L1, RPS20, MUC3A, PPP4R3A, G3BP1, NPM1, MCM3AP, TNIK, PARVA, SF1, CCT2, MYO1B, SCT, SLC7A4, RARA, CDC5L, MEFV, PTGER3, PNN, HPRT1, SLC25A4, ALPG, KPNB1, KHDC4, C1QBP, SCNN1A, ERH, DYNLL1, TBXA2R, CKAP2, TPI1, ALAD, HMGA1, RASGRF1, ESR1, FKBP4, CEP15, ALDH3A2, DDX39A, CYP2D6, SNRPD1, SLC2A3, CALR, OLFML1, NR2C1, SOX13, MAP1A, CDC27, ABR, HMGB1, KTN1, HIC2, ANKRD6, DCTD, RPL27, OPHN1, RASSF2, RPL5, CXADR, SETBP1, TSPAN4, APOE, SRSF1, MAP2K5, TROAP, TRIM28, SLBP, CDK6, SET, RRM1, ZNF195, ARTN, WDR82, CS, RPS6KA2, RAB2A, FGFR2, NAB1, HNRNPH1, SCD5, RBPMS, DKC1, GTPBP3, SNCA, ZNF248, CBX3, PARVB, PTCRA

Column: 1471-213X-7-137-S1.xls-downreg-Unnamed_1
Caption: Additional File 1Supplementary Table 1: Downregulated genes  Click here for file
Genes (516): EPS8L2, PRDX6, ATP13A2, LRP10, YPEL5, FDX1, CRBN, SLC35A3, AMFR, HMGN4, CDK8, CDC34, MTR, ACAP2, CTNND1, DSC3, RBFOX2, RER1, RNF5, APPBP2, SMS, GMFB, APOBEC3B, ABCC10, KPNA1, CPOX, UNC50, ATP6V1H, BICRAL, COG5, SLC33A1, CKAP4, RGPD8, GJA1, CAPZA2, ITCH, ANKRA2, YIF1A, NAGA, MEAK7, MAST4, MBD1, PLEKHM2, GLG1, OSR2, TNFRSF21, DDX28, TMEM45A, SOX18, RCOR3, MKRN1, RAB6C, CHST6, ALDH2, GPC4, GCC2, STX16, DYNLT3, LONP1, ATP6AP2, ITGA5, UAP1, ULK1, ACTR6, STK17B, GNS, RAD50, GNA11, CTBP2, HLA-E, MMUT, GOLGA7, COPG1, GALNT3, NBR1, LRRC41, CCDC28A, TBC1D12, MAP7D1, ATR, ARHGEF12, LYPLA1, TXNL4A, TNFRSF25, KDSR, ARL6IP5, DPY19L4, NMRK1, MSMO1, STX7, GRK5, SCAF8, GPR137B, EMC7, CTDSP2, CALHM2, STBD1, SRPK2, MNT, RNMT, NCOR1, BTN2A1, WSB2, CSF2RA, ARG2, TM9SF3, PPP4R1, ANKS1A, NFE2L1, NRIP1, CPD, NAMPT, POR, ZRANB3, AP2A2, GOLT1B, FEM1C, ABI1, BIRC2, PPM1D, UBXN6, WDR37, AVEN, APP, TPM2, FEZ2, EVA1B, UBE2V2, MYCL, ELF4, MBTPS1, ADIPOR2, CEBPB, DCAF6, UBFD1, HERC5, COX17, IL13RA1, DIPK1A, SPINT1, WWP2, PDIA5, ARID4B, NUDT4, HSPBAP1, UBXN4, NARS1, STX12, GRB10, LTN1, TOB2, TXNL1, MGST2, SYNGR2, LRRFIP2, STT3A, DSE, TNKS, GOSR1, CDC42EP3, FBXO46, ARL1, ARNT, NUAK1, TMCC1, DNAJB6, ANXA7, GLS, TM9SF4, PCM1, TXNDC15, WWTR1, SYDE1, CDK13, KCTD5, CDKN1C, USP4, CDC37, PPP3CA, SUCLG2, UBR4, SRGAP2, TLE4, AVL9, LGMN, RRN3, MPHOSPH8, LTBR, VAMP8, CDO1, DYNLT1, MYDGF, KAT5, PTS, MTFR1, POT1, F11R, FBLN1, ZZEF1, MLXIP, MTERF3, IL10RB, MXI1, ASNS, DYRK1A, ETFA, TBCB, GLUL, CRIM1, TMEM50B, INPPL1, UBE3B, ABHD17A, ACTR3, CAPN7, EPHB2, RELA, NDEL1, WDR1, PSME1, ZNF706, RHOT1, RAB22A, TNFRSF1A, BTG2, FDFT1, TRIM24, SERTAD2, MAGED1, TRIM33, GOLGA2, ZSCAN18, ATP8B1, ACTR10, GGPS1, IGSF3, SHC1, SNX7, ATMIN, COPA, GATAD1, FUT8, PRKAR1A, HEBP1, WBP2, CSRNP2, TRIM68, TMEM184B, MTMR3, DDX3Y, YTHDF3, CHMP5, MOAP1, PRRG1, PIGF, RWDD2B, DNAJB12, KIAA0930, RABGAP1L, GATA3, BTG3, COPB2, F8A1, PIKFYVE, MMD, CEP350, DSG2, PIR, MTUS1, BNIP3L, RSU1, BZW2, NCK1, SRI, MTF2, INPP5F, KDM2A, N4BP2L2, CMTM6, MARCHF7, KLC1, ITGB4, VPS26A, ADSS2, STAT1, MED13, MED17, MBD3, CAV2, HSPA2, TUBA1A, ARPC1B, IGF2, FECH, CALCOCO2, RHOF, SRSF6, PINK1, SEC22B, SERPINB8, ZMYM6, BGN, FXYD3, MSRB2, STX4, CYP51A1, HSPG2, ZNF24, RNF114, STAM2, ATG12, NEMF, TOR1AIP1, CITED2, ARMCX6, ANKLE2, FKBP1B, PLEKHA1, SLCO4A1, PDS5A, TPRA1, N4BP1, RMDN1, SPTSSA, TRAF3IP2, LHB, PKIG, NDRG1, OSER1, LSM1, TDRD7, HDAC5, IBTK, TCEA1, HSPA1B, PITPNA, TLE5, SIDT2, HIPK1, MARF1, TMEM41B, ZMYM4, TERF2IP, C1GALT1, QKI, ANGEL2, DYNC1LI2, CUL5, FLNB, ARHGEF5, PCTP, ATP6V0D1, AMMECR1, SLK, CUX1, SGPL1, KLF6, GALNT2, SMAD2, DERL1, BECN1, PDXK, UBE2D1, KDM4B, SLC38A1, SERPINB1, OSBP, SUSD6, PPP1R12A, TUBB6, TSNAX, AGO3, SH3YL1, KRIT1, CREBBP, PSTPIP2, MYOD1, CCDC59, CTSB, C6orf62, TRAF3, PUDP, CRLF3, CST3, H2BC5, FLNC, GARRE1, RPN1, TM2D3, CSF3R, VAMP3, FUCA1, TMEM33, VPS13C, MID1, SH2D3A, SH3GLB1, RMC1, PPARD, DENR, ERLIN2, IFI30, ZEB1, YBX3, PRCP, CHMP2A, CPNE3, DENND4C, SNN, IRF6, GORASP2, P3H1, FLNA, CANT1, SUN1, HMG20B, UBR2, DAPP1, IFT20, ERBB2, MACF1, NEK3, GTF2E2, SLC6A8, PAK2, ABHD3, VPS41, SARAF, CARS1, PAWR, GMCL2, TACSTD2, ZBTB43, GBA1, BCAR3, EIF4EBP1, ATP6V0B, DNAJC16, JUND, EIF1AX, CHMP2B, VPS37B, MRPS28, DENND10, DDI2, FNTA, UBA3, ZNF394, SLC35D2, RTCA, RUBCN, DIAPH2, DECR1, SERINC3, DNAJB1, PTPRF, YIPF3, MBD4, RAP1GAP2, UBE2K, TPST2, ITPR3, PPIB, PPCS, MKNK2, ASPSCR1, SQLE, PLIN3, PEX11B, GLT8D1, STAT5B, TCF12, ADCY9, FLII, UBE2D3, EXT2, ITIH5, DR1, GALC, TSPYL1, DNAJA2, PPP1R12B, MAP2K4, RANBP9, MORC3, PPARG, INPP5B, PIK3CB, RBBP6, CKLF, UBR5, PPIC, GAB2, ARIH1, ZNF211, TDG, TLE3, TAP1, CAP1, SDF4, GBE1, FYCO1, ITFG1, NR2F2, GCLM, TTC17, NMT1, GOLGB1, GLA, MCCC2, ZKSCAN1, CRYBG2, CREBL2, USP9X, SMURF1, RAB31

Column: 1471-213X-7-137.nxml--Gene
Caption: a remnant of the parental AC1-1 cells and a common result of carcinogenesis (Table **4**)  Expression of markers for trophoblast subpopulations and invasion relevant ligand-receptor systems in HLA-G positive versus HLA-G negative ACH-3P, and in HLA-G positive versus HLA-G negative primary trophoblasts (i.e. EVT vs. VCT). Expression was measured by RT-PCR. The fold change values refer to the HLA-G negative cells (= 1). Direction of expression changes of well studied genes in EVT versus VCT are indicated with arrows and according to literature. Because of the low yield of primary trophoblast preparations only genes with differential expression between the ACH-3P subpopulations were investigated. Genes that are differently expressed between the HLA-G positive and HLA-G negative cells in primary trophoblasts and in the ACH-3P cells are printed in bold. (mean ± SD of n = 4 experiments). NC: no changeHLA-GITGA1ITGA5ITGA6MMP2MMP9MMP15β-hCGIGF2IGF2RTNFATNFR1TNFR2
Genes (19): EDNRA, IGF2R, TNFRSF1B, MMP9, MMP14, TNFRSF1A, TNF, IGF2, EDNRB, MMP2, RPL30, MMP15, EDN1, IGF1R, IGF1, ITGA5, ITGA6, ITGA1, INSR

Column: 1471-213X-7-137.nxml--Unnamed_0
Genes (12): IGF2R, ITGA5, TNF, TNFRSF1B, MMP15, MMP2, TNFRSF1A, HLA-G, MMP9, ITGA1, IGF2, ITGA6
